Paper: PMC3647832
Source: Rummagene, which extracts columns of genes from supplementary tables. Genes are given as human symbols even where the study used another organism, and not in the table's order.

Column: e-69-0o631.pdf-1-C2
Genes (9): C12orf57, C3, C4A, C5, C6, C7, C9, PLAC8, SUPT20H
